Paper: PMC8633681
Gene lists read by software from the paper's tables and supplementary files (Rummagene). Names were converted to human gene symbols, whatever the organism studied; row order is not kept.

Column: mmc2.xlsx-Sheet1-Table_S2_The_map_ratio_of_each_sample
Genes (6): EMC10, ID1, LSM1, LSM2, LSM3, LSM4

Column: mmc3.xlsx-Sheet1-Unnamed_6
Genes (66): AHNAK2, ALB, AMY2A, APOA4, APOC3, BCHE, CCL17, CCL26, CCL4, CD244, CD3D, CD8B2, CDKN2A, CENPO, CLCA1, CMPK2, CPA1, CSF3R, CSTA, CXCL13, ESM1, F13A1, FUT7, FXYD2, GZMA, HBA1, HBE1, HLA-DMA, HMGCS2, HPS5, IFIT5, IRF4, JCHAIN, KCNA3, LITAF, LRG1, LRRIQ1, LVRN, LYVE1, MMP7, MMP9, NFKBIZ, NR4A3, OGN, OLFM4, OLFML1, ORM1, PIGR, PLIN1, POSTN, PRSS56, RGS9BP, RSAD2, S100A12, SLC4A1, SLCO1B1, SLN, SOCS3, SPP1, SRGN, STEAP4, TBX1, VNN1, VPREB3, WT1, YES1

Column: mmc1.docx-0-Gene
Genes (7): GAPDH, HLA-DMA, HSPA5, LRRIQ1, PLIN1, SLN, WT1
